Paper: PMC11554267
Gene lists read by software from the paper's tables and supplementary files (Rummagene). Names were converted to human gene symbols, whatever the organism studied; row order is not kept.

Column: dmm-17-050693-s1.pdf-2-Gene
Genes (5): C1QTNF6, EEF1A1, TNFRSF1A, TNFRSF1B, TNFRSF21
